Gene lists read by software from the paper's tables and supplementary files (Rummagene). Names were converted to human gene symbols, whatever the organism studied; row order is not kept.

Genes (335): CCN5, YBX1, ROR2, PTPRZ1, ITGB4, YY1, HOXB9, ERF, MMP2, EPB41L5, HS6ST2, STAT3, WNT6, CLU, KRAS, GMNN, WNT1, WT1, JAK2, TRPS1, SFTPC, TBX3, TEAD1, LCN2, ZFYVE9, NUMB, TM4SF5, RBM15, S100A4, PTHLH, ZYX, GSK3A, YAP1, PLAUR, TP73, PTGS2, TGFB1, TCF21, KLF8, CSNK2B, CTSZ, MYCN, TGFBR1, GSK3B, TGFA, HNF4A, ANXA1, SP1, PTPN14, NF1, GIPC2, ROCK1, MAPK7, NFKB1, EZH2, FLT1, L1CAM, PDE4A, BCL2L1, DDR2, HS3ST3B1, STAT5A, GATA3, MTDH, FGFR2, POSTN, CBR1, PHLDA1, HGF, HMGB1, AXIN1, AR, NDRG1, KLK6, LIMS1, IL6R, TGFB3, PTEN, MTA1, FN1, GREM1, MST1R, HMGB3, VIM, TGFB1I1, IGF1R, OCLN, HPGD, HAS2, AXL, CDH2, SMAD2, CCN2, PIK3CA, IL18, LEP, DDX5, MMP14, HPSE, HMOX1, MGAT3, CXCR4, WWTR1, CTBP1, KRT19, CDKN2A, MAGED1, MTA3, CDH13, KIT, ZEB2, SLC39A6, ETV4, ATM, PRDX1, SNAI1, ZBTB33, RDX, GRIN1, SEMA3E, VSNL1, TGFBR3, FSCN2, SRC, IL1B, HBEGF, EGR1, FOXC1, RAF1, VCAN, CD44, CCN1, LATS1, MSN, NOG, TCF3, ELL3, PLXND1, FOSL1, CDX2, SIX1, ENG, PDPN, RUNX3, SMAD7, ITGA5, BMP2, TFCP2, MCAM, CDKN1B, PIN1, PAK1, MAP3K4, KHDRBS1, CAMK1D, NCSTN, CXCL12, NOTCH2, HDGF, BRAF, EGF, PPARG, HSP90AA1, CMTM8, SEMA4C, PDGFB, FBLN5, NOTCH1, EPAS1, EPO, CTNNB1, MET, PARP1, JAG1, BMP7, ROCK2, ITGA6, SPP1, NRP2, MAPK3, TWIST1, MYC, SNW1, ACVR1, LAMA5, LEF1, ANPEP, BIRC2, HRAS, SIM2, ST14, ZEB1, ESR1, IDH2, AMHR2, BMI1, HSPB2, CAV1, PTN, CCN6, COL8A1, TBX2, VTN, SPRR2B, FSCN1, ZNF217, VEGFA, CD274, LRP6, MSX2, HIF1A, SMAD4, MUC16, THBD, SON, DLX4, FHL2, TIAM1, CXCL5, RGCC, GAB2, KL, LETMD1, EIF5A2, HSPA4, RHOA, RGS3, MAP3K3, AURKA, KLF4, SNAI2, CDH1, RNF111, FGFR1, FGF2, PRSS8, ID1, IGFBP3, MAPK1, CTNND1, PTK2, BCL2, PAX2, NFIC, VDR, PRKCA, ECT2, ADAM17, SEMA7A, MRTFB, SDC2, LYPD3, SDC1, AGER, KLF6, SMAD3, MMP7, EDNRA, FOXA1, MMP9, MMP3, GLRX, DAPK1, TMPRSS4, CXCL16, SRF, YWHAZ, PAG1, FOXM1, HDAC6, STK11, PARD3, WNT5A, LOX, MUC4, RAC1, EDN1, CLDN1, LAMA1, TBX20, AXIN2, TGM2, POU5F1, TCF7, HSPB1, ELF5, LOXL2, HMGA2, PRKCE, SMAD9, WNT3A, TGFB2, TCF4, LOXL3, AKT1, MUC1, MDK, PKP3, TIMP1, CLDN4, CSK, DAB2, CTNNBIP1, JAG2, FOXQ1, MAPK8, MAP3K7, TP53, SOX9, EGFR, PROM1, IDH1, DNAJB6, BMP4, TNC, ERBB2, STAT5B, ILK, ERBIN, MUC2, ID2, LIMA1, COL8A2, MMP13, MAP2K1, VWCE, SCRIB, MAPK14, PCMT1, FGF1, KCNH1, SHH, MARVELD3, ITGB1, GSN
Column: srep11459-s1.xls-endeavour_results-Gene
Caption: Supplementary Information

Genes (337): ZNF217, NOTCH2, HDGF, PLXND1, PTPN14, FOXC1, S100A4, ECT2, WNT3A, ROCK1, STAT5A, VDR, CXCL5, GLRX, FGF2, HAS2, ERF, PRSS8, HS6ST2, IGFBP3, AXL, CDH2, VIM, TBX3, SNAI1, BMI1, GIPC2, YY1, KL, MDK, HPSE, LEF1, EGR1, BCL2, TGFBR3, SDC2, GATA3, ITGB3, AXIN1, MSX2, MAPK1, OCLN, WWTR1, DDR2, TBX2, ILK, SFTPC, LOXL3, RHOA, PRKCA, YWHAZ, TNC, CCN6, PPARG, GSK3B, CDKN2A, CDH1, GSN, KLK6, CSK, PTHLH, LIMA1, DLX4, PTPRZ1, HMGA2, FBLN5, KRT19, TEAD1, MAP3K7, PCMT1, KIT, CCN2, COL8A1, FOXM1, SIX1, MTDH, LRP6, DAB2, SRC, PROM1, SPRR2A, LIMS1, L1CAM, SCRIB, SMAD9, JAG2, STAT3, DAPK1, HPGD, SMAD2, TGM2, SEMA3E, NOG, EZH2, JAK2, ADAM17, MAPK7, SON, CAMK1D, TGFB1I1, IDH2, CDH13, HBEGF, WNT1, IL6R, MAP3K4, PTGS2, TIMP1, TCF21, IDH1, SLC39A6, WNT5A, FSCN1, LOXL2, PDGFB, NUMB, YAP1, MAP2K1, PHLDA1, PAX2, SEMA4C, SRF, SIM2, FGFR2, LEFTY1, MUC4, MAGED1, PIK3CA, THBD, ZBTB33, MSN, GMNN, CD44, HSP90AA1, MMP9, ZEB1, LYPD3, BCL2L1, TCF4, TGFA, ANXA1, VWCE, MYCN, STK11, PAG1, MAPK14, CLDN4, CTNNB1, ITGA5, TRPS1, BRAF, AGER, BOP1, AMHR2, SNW1, IL18, TP73, MMP3, FOXA1, NFIC, LCN2, NOTCH1, LAMA1, MUC2, RGS3, RAF1, MET, TBX20, TFCP2, TGFB1, DNAJB6, JAG1, ZYX, VCAN, MAP3K3, CLDN1, EDNRA, STAT5B, ATM, DDX5, MYC, SP1, HNF4A, WNT6, PARD3, WT1, GREM1, LAMA5, FLT1, CXCR4, ROR2, HDAC6, ANPEP, CTNNBIP1, RNF111, PARP1, SMAD3, ITGB4, AKT1, PLAUR, FHL2, PKP3, PRKCE, IL1B, SOX9, FSCN2, HMOX1, AR, FN1, SNAI2, IGF1R, NFKB1, PRDX1, TP53, RAC1, MAPK8, MAPK3, ZFYVE9, VSNL1, HMGB3, TM4SF5, SPP1, LATS1, CXCL12, AXIN2, CCN1, PDPN, MCAM, KLF6, HOXB9, ERBIN, FGFR1, POSTN, PDE4A, MARVELD3, TIAM1, EPO, FGF1, CBR1, TGFBR1, KCNH1, FOXQ1, LEP, HOXB7, BIRC2, MMP14, CXCL16, HSPB1, HMGB1, BMP4, GAB2, PAK1, SMAD7, HGF, ID1, BMP2, MRTFB, ST14, KLF8, EGF, LETMD1, CAV1, TCF3, GSK3A, PTK2, RGCC, CMTM8, ID2, TWIST1, ITGB1, SEMA7A, MMP13, EPB41L5, MTA1, EDN1, ETV4, KLF4, HS3ST3B1, TMPRSS4, EPAS1, MGAT3, PTN, MMP2, NRP2, PIN1, ITGA6, ELL3, ERBB2, MTA3, HSPB2, GRIN1, HOXA10, TCF7, VTN, AURKA, MUC1, TGFB3, EIF5A2, CCN5, SHH, NF1, MUC16, TXNIP, CDKN1B, CLU, VEGFA, TGFB2, SMAD4, KHDRBS1, YBX1, TNF, BMP7, NDRG1, EGFR, KRAS, CD274, ELF5, ESR1, RUNX3, MMP7, ZEB2, MST1R, ENG, HRAS, CDX2, SDC1, LOX, HIF1A, ROCK2, RDX, NCSTN, HSPA4, ACVR1, FOSL1, CTSZ, COL8A2, CTBP1
Column: srep11459-s1.xls-endeavour_results-Symbol
Caption: Supplementary Information

Genes (20): SMAD2, HIF1A, TGFB1, CDH1, IGF1R, TWIST1, SNAI1, SNAI2, EGFR, ERBB2, MET, SMAD7, AKT1, CTNNB1, SMAD3, ILK, EPAS1, SMAD4, ZEB2, ZEB1
Column: srep11459.nxml--GeneSymbol_Ranked
Caption: ten ranked genes involved inCTNNB1, SMAD3, HIF1A, TGFB1, ZEB2, EGFR, CDH1, ILK, ZEB1, TWIST1 (**Table 3**)  The top 20 ranked EMT-related genesCTNNB1SMAD3HIF1ATGFB1ZEB2EGFRCDH1ILKZEB1TWIST1SNAI2EPAS1SMAD2SNAI1SMAD4IGF1RERBB2METAKT1SMAD7

Paper: PMC4477208
